Gene lists read by software from the paper's tables and supplementary files (Rummagene). Names were converted to human gene symbols, whatever the organism studied; row order is not kept.

Genes (43): ACSS1 ARHGEF1 BTG2 CCNG1 CDH1 CFL2 CLDN1 COP1 CPT1B CSTA DNMT1 F11R FXYD3 GNA12 GNAI1 GNRH1 KRT1 LGALS3 MSN MYC MYL6B PERP PHLDA3 PI4KA PIKFYVE PIP4K2B PKN1 PMAIP1 PMM1 PSMD1 PTPN12 RAC2 RIN1 SH3BGRL2 SH3BP4 SNAI2 SNAI3 TCF7L2 TGFB1 TJP1 TP63 TWIST1 WNT5B
Column: pcbi.1008379.s013.docx-0-Gene_name; pcbi.1008379.s025.xlsx-Fig_4b-Unnamed_2; pcbi.1008379.s025.xlsx-Fig_4c-Unnamed_2
Caption: **S1 Table**  Out-degree values of the genes in the UC-specific and SARC-specific networks.(DOCX)  Click here for additional data file

Genes (22): AHR ATF3 CEBPB E2F1 E2F4 EGR2 ETS2 HIF1A IRF1 IRF2 IRF4 JUNB MAFF NFKB1 REL RELA RELB RUNX1 SPI1 STAT1 STAT2 STAT3
Column: pcbi.1008379.s025.xlsx-Fig_3c-Unnamed_1
Caption: **S1 Data**  Numerical data underlying graphics.(XLSX)  Click here for additional data file

Genes (23): AHR ATF3 CEBPB E2F1 E2F4 EGR1 EGR2 ETS2 HIF1A IRF1 IRF2 IRF4 JUNB MAFF NFKB1 REL RELA RELB RUNX1 SPI1 STAT1 STAT2 STAT3
Column: pcbi.1008379.s025.xlsx-Fig_3c-Unnamed_3
Caption: **S1 Data**  Numerical data underlying graphics.(XLSX)  Click here for additional data file

Genes (17): CFL2 COP1 DNMT1 FXYD3 GNAI1 GNRH1 KRT1 MYC PERP PHLDA3 PIP4K2B PMM1 PTPN12 RAC2 SH3BP4 TGFB1 TJP1
Column: pcbi.1008379.s025.xlsx-Fig_4b-UC-specific_network
Caption: **S1 Data**  Numerical data underlying graphics.(XLSX)  Click here for additional data file

Genes (30): ACSS1 ARHGEF1 BTG2 CCNG1 CLDN1 CPT1B CSTA FXYD3 GNA12 KRT1 LGALS3 MSN MYC MYL6B PI4KA PIKFYVE PKN1 PMM1 PSMD1 RAC2 RIN1 SH3BGRL2 SH3BP4 SNAI2 SNAI3 TGFB1 TJP1 TP63 TWIST1 WNT5B
Column: pcbi.1008379.s025.xlsx-Fig_4c-SARC_specific_network
Caption: **S1 Data**  Numerical data underlying graphics.(XLSX)  Click here for additional data file

Genes (39): ASPM AURKA BIRC5 BUB1 CCNA2 CCNB1 CCNB2 CDC20 CDC25A CDC45 CDCA8 CDK1 CENPN CEP55 CIRBP DTL FOXM1 KIF14 KIF18B KIF2C KIF4A KPNA2 MAD2L1 MCM10 MCM6 MELK NCAPG NCAPH NUSAP1 PRC1 PTTG1 RRM2 SHCBP1 SLC7A5 STIL TPX2 TRIP13 TTK UBE2C
Column: pcbi.1008379.s025.xlsx-Fig_6c-Input_for_Cytoscape_visualization
Caption: **S1 Data**  Numerical data underlying graphics.(XLSX)  Click here for additional data file

Genes (40): ASPM AURKA BIRC5 BUB1 BUB1B CCNA2 CCNB1 CCNB2 CDC20 CDC45 CDCA8 CDK1 CENPN CEP55 CIRBP DLGAP5 FOXM1 KIF14 KIF18B KIF2C KIF4A KPNA2 MAD2L1 MCM10 MCM6 MELK NCAPG NCAPH NUSAP1 PRC1 PTTG1 RACGAP1 RRM2 SCUBE2 SHCBP1 STIL TPX2 TRIP13 TTK UBE2C
Column: pcbi.1008379.s025.xlsx-Fig_6c-Unnamed_2
Caption: **S1 Data**  Numerical data underlying graphics.(XLSX)  Click here for additional data file

Genes (8): ASPM CDCA8 KIF2C MCM10 MELK NCAPG SHCBP1 STIL
Column: pcbi.1008379.s025.xlsx-Fig_7b-Unnamed_1
Caption: **S1 Data**  Numerical data underlying graphics.(XLSX)  Click here for additional data file

Paper: PMC7968745
